Paper: PMC5567231
Source: Rummagene, which extracts columns of genes from supplementary tables. Genes are given as human symbols even where the study used another organism, and not in the table's order.

Column: 41598_2017_9076_MOESM2_ESM.xlsx-Sheet1-Unnamed_82
Caption: differential expressions between GC and non-GC tissues (FC ≥ 2.0, p < 0.05) (Table **S2**)  Table S2
Genes (396): AARS1, ACADVL, ACER2, ACO2, ACSL3, ACSS1, ACTR6, ADAMTS12, ADAMTS6, ADGRB2, AGAP6, AKAP10, AKR1E2, ALDH3A1, AMN1, ANKRD44, ANLN, ANO6, ANXA1, ANXA2, AP1G1, ARHGAP10, ARHGEF28, ARID1B, ARNT2, ARSL, ASPH, ATAD2B, ATF6, ATM, ATP11A, ATP11B, ATP5F1C, ATP8B1, B4GALNT3, BCKDHB, BGN, BICC1, BIRC6, BRCA1, BRCA2, BRD7, BRWD1, BTBD10, C19orf44, C1R, CACHD1, CACNA1C, CAMSAP2, CAPRIN1, CCDC66, CCNG1, CCT3, CD44, CD55, CDC14A, CDC14B, CDC25A, CDH3, CDR2, CEP128, CEP192, CEP350, CEP72, CEP85L, CGNL1, CHD8, CHD9, CIRBP, CLK1, CNOT1, CNOT6L, COBLL1, COL12A1, COL1A1, COL1A2, COL3A1, COL5A1, COL5A2, COL6A3, COX5A, CREB3L2, CRPPA, CTCF, CUL5, CYFIP2, CYP2S1, CYSTM1, DAP3, DCAF6, DCBLD2, DCTN4, DDI2, DDX55, DENND4C, DENND5B, DEPDC1B, DGKB, DGKD, DGKE, DGKH, DGLUCY, DHCR24, DHTKD1, DNAJA3, DNAJC1, DOP1B, DYRK1A, EAF2, EBF1, ECT2, EDEM1, EDEM3, EDIL3, EEF2, EEIG1, EFEMP2, EGFR, EIF3M, ELF2, ELL2, ENGASE, ENPP1, EPB41L4A, EPB41L5, EPHB2, EPS8, ERBIN, ERN1, ETFA, EXOC2, F13A1, FAF1, FAM120A, FAP, FAR2, FARP2, FAT1, FBN1, FCGBP, FGA, FGD4, FKBP1A, FN1, FNDC3B, FNTA, FUT8, GAK, GARNL3, GGA2, GLCCI1, GLG1, GMDS, GMPS, GOLGA4, GPT2, GSPT1, GSR, HDLBP, HEATR5A, HEATR5B, HECTD1, HECW1, HERC1, HERPUD1, HMCN1, HMGCR, HSDL2, HTT, IDH2, INPP4B, INTS2, IPO9, IQGAP2, IRAG2, ITCH, ITGB8, ITIH5, KAT6B, KATNA1, KIAA1217, KLHDC10, KLHL24, KMT2C, LAMC1, LARGE1, LARP1B, LARP4, LIFR, LIMS3, LMF1, LRBA, LRIG1, MAGI3, MAP3K1, MAP3K20, MAP3K5, MAP4K3, MARK4, MARVELD2, ME2, MED13L, MEIOB, MEIS2, MEMO1, MFAP2, MGAT5, MICALL1, MORC3, MPDU1, MTA3, MTDH, MTUS1, MYRF, NAALADL2, NBEAL1, NCOA1, NDUFA10, NDUFS1, NDUFV1, NECTIN3, NEDD4L, NIBAN1, NIPBL, NNT, NQO1, NSD2, NSMAF, NUP107, NUP153, NUP54, ODR4, OMA1, ORC3, ORC4, OSBP, OXSR1, PABPC1, PAIP1, PAN3, PARN, PCCA, PCMTD1, PCNX2, PCSK5, PDCD11, PDE4B, PDE8A, PDIA4, PDK1, PDK2, PDPK1, PDS5A, PEX5L, PGAP6, PGC, PHC3, PHKB, PI3, PIEZO2, PLA2G4A, PLCG2, PLD1, PLPP1, PMS1, POLA1, PPA1, PPA2, PPP2R3A, PRPSAP2, PSCA, PTPN4, PTPRM, PTPRS, RAB27A, RAB31, RAD17, RANBP2, RAP1GAP2, REPS1, REPS2, RERE, REV3L, RIMS1, RPL7, RTL8A, S100A10, SCAF8, SCAI, SCFD1, SCRN1, SEC24A, SEC31A, SEC63, SEMA5A, SENP6, SETD2, SFRP4, SHPRH, SIDT2, SIMC1, SLC12A2, SLC1A4, SLC25A16, SLC30A6, SLC35F2, SLC41A2, SLC44A2, SLC4A2, SLC7A6, SLC7A8, SLC9A1, SLTM, SMARCC1, SMC6, SMCHD1, SNX1, SNX13, SOCS7, SORL1, SPARC, SPATS2, SPG11, SPG21, SPIDR, SRCAP, SRP54, SSH2, STARD10, STK11, STX12, STXBP5, SULF1, SUZ12, SWT1, TADA2A, TAOK1, TBC1D14, TBC1D30, TEP1, TGDS, THBS1, TIMMDC1, TIMP1, TM7SF3, TM9SF3, TMEM116, TMEM161B, TMEM181, TMOD3, TNPO3, TOM1L1, TOM1L2, TPX2, TRAPPC8, TSEN2, TULP4, TXNDC11, TXNDC16, UBAP2, UBE2J1, UBXN7, UFSP2, UGGT1, UIMC1, UNC80, UQCRC1, USP3, USP40, USP48, USP53, UST, UVRAG, VCAN, VIRMA, VPS13D, VRK3, VWA8, WDPCP, WDR33, WDR37, XBP1, XPO5, XRRA1, YAP1, YEATS2, ZC3H11A, ZDHHC20, ZFAND6, ZFY, ZMYM2, ZMYND8, ZNF236, ZNF462, ZNF609, ZSWIM7

Column: 41598_2017_9076_MOESM3_ESM.xls-Sheet1-Unnamed_1
Caption: were shown to be the potential corresponding linear transcripts of these dysregulated circRNAs (Table **S3**)  Table S3
Genes (112): ACO2, ACSL3, AMN1, ANXA1, AP1G1, ARHGAP10, ARHGEF28, ATP8B1, BCKDHB, BGN, BICC1, CD55, CDR2, CEP85L, CGNL1, CIRBP, CNOT1, COL12A1, COL1A1, COL1A2, COL3A1, COL5A1, COL6A3, COX5A, CYSTM1, DAP3, DDI2, DDX55, DGKD, EAF2, EDIL3, EEF2, EGFR, ELL2, ENGASE, EPB41L4A, ERN1, F13A1, FARP2, FBN1, FCGBP, FGA, FGD4, FN1, FNDC3B, FUT8, GARNL3, GLCCI1, GMDS, GPT2, HEATR5B, HMGCR, IPO9, KIAA1217, KLHDC10, KMT2C, LARP1B, LIFR, MAP4K3, MARVELD2, ME2, MEIOB, MYRF, NAALADL2, NECTIN3, NQO1, ODR4, ORC4, PCCA, PDCD11, PDK1, PGC, PHKB, PMS1, PPP2R3A, PTPN4, RAP1GAP2, S100A10, SCFD1, SEC24A, SETD2, SLC12A2, SLC1A4, SLC41A2, SLC44A2, SLC4A2, SLC7A6, SLC7A8, SMCHD1, SPG21, SRCAP, STK11, STX12, SULF1, SUZ12, SWT1, TBC1D14, THBS1, TIMMDC1, TIMP1, TMEM116, TSEN2, TXNDC11, USP3, VIRMA, VRK3, WDR37, XBP1, XRRA1, ZFAND6, ZNF236, ZNF609

Column: 41598_2017_Article_9076.nxml--Unnamed_8
Caption: 21 and Y. A lot of miRNAs were predicted to be their targets (Table **3**)  The numbers of potential targeted miRNAs of the differentially expressed circRNAsCOL6A3S100A10CD55BICC1TCONS_00063837_H19THBS1FBN1COL1A1SMCHD1COL3A1FN1COL12A1EGFRCOL1A2SULF1ANXA1COL5A1TIMP1BGNDDI2PDCD11FGD4ZNF609ZFAND6ORC4DGKDXBP1LARP1BGLCCI1FUT8AMN1USP3KLHDC10FNDC3BC5orf32ENGASESLC41A2TBC1D14RGNEFCNOT1SWT1TSEN2LOC100506033SLC12A2FARP2PVRL3C1orf27CIRBPPCCACOX5AELL2STX12DAP3IPO9WDR37KIAA1217C11orf9XRRA1TMEM116DDX55SLC7A8SCFD1CGNL1SPG21C16orf73TXNDC11CDR2SRCAPGPT2PHKBSLC7A6NQO1AP1G1RAP1GAP2TCONS_00025103SUZ12ERN1ME2ATP8B1ZNF236STK11EEF2SLC44A2FCGBPVRK3HEATR5BMAP4K3SLC1A4PTPN4PDK1PMS1ACSL3FER1L4ACO2SETD2TIMMDC1EAF2PPP2R3ANAALADL2ARHGAP10FGALIFRMARVELD2HMGCREDIL3EPB41L4ASEC. 24 AGMDSF13A1PGCBCKDHBCEP85LSLC4A2MLL3KIAA1429GARNL3
Genes (19): BGN, CD55, CEP85L, CGNL1, COL12A1, COL1A1, COL1A2, COL6A3, CYSTM1, EAF2, FGD4, FN1, GLCCI1, MEIOB, NECTIN3, PGC, SLC12A2, SLC41A2, VRK3

Column: 41598_2017_Article_9076.nxml--gene_symbol
Genes (111): ACO2, ACSL3, AMN1, ANXA1, AP1G1, ARHGAP10, ARHGEF28, ATP8B1, BCKDHB, BGN, BICC1, CD55, CDR2, CEP85L, CGNL1, CIRBP, CNOT1, COL12A1, COL1A1, COL1A2, COL3A1, COL5A1, COL6A3, COX5A, CYSTM1, DAP3, DDI2, DDX55, DGKD, EAF2, EDIL3, EEF2, EGFR, ELL2, ENGASE, EPB41L4A, ERN1, F13A1, FARP2, FBN1, FCGBP, FGA, FGD4, FN1, FNDC3B, FUT8, GARNL3, GLCCI1, GMDS, GPT2, HEATR5B, HMGCR, IPO9, KIAA1217, KLHDC10, KMT2C, LARP1B, LIFR, MAP4K3, MARVELD2, ME2, MEIOB, MYRF, NAALADL2, NECTIN3, NQO1, ODR4, ORC4, PCCA, PDCD11, PDK1, PGC, PHKB, PMS1, PPP2R3A, PTPN4, RAP1GAP2, S100A10, SCFD1, SETD2, SLC12A2, SLC1A4, SLC41A2, SLC44A2, SLC4A2, SLC7A6, SLC7A8, SMCHD1, SPG21, SRCAP, STK11, STX12, SULF1, SUZ12, SWT1, TBC1D14, THBS1, TIMMDC1, TIMP1, TMEM116, TSEN2, TXNDC11, USP3, VIRMA, VRK3, WDR37, XBP1, XRRA1, ZFAND6, ZNF236, ZNF609
